Source: Rummagene, which extracts columns of genes from supplementary tables. Genes are given as human symbols even where the study used another organism, and not in the table's order.

Genes (415): ZNF518A, AOPEP, KIF26B, TP53BP2, OR2V2, MKLN1, OVCA2, EGFR, DLGAP2, ACTN2, SLC37A4, NADK, LPAR2, ABCB8, DRD4, UGT3A2, ZNF749, SPATA31F3, BACE2, TFCP2L1, SIGMAR1, MMP1, GOLIM4, AK7, RNMT, ESAM, COG8, FAIM2, PVR, OR2A12, DNM3, SLC4A9, UQCRH, WLS, POU4F2, MDH1, MYO19, MACROD1, ATP13A4, UBTF, FCSK, C1orf210, KALRN, SNTB2, CELA1, IQGAP2, TRIM65, NXPE1, POR, FAXDC2, RECQL4, PF4, PTK2, KRTAP2-2, ZNF300, ZAN, PRSS38, PHKG2, DNAH2, KIF2B, ABHD14B, C1QTNF5, TMPRSS7, ADCY2, SLC12A6, NT5E, NUBP1, NRAP, ACOT9, PRG3, HR, ANKS6, TAS2R46, KCNV2, PRRG2, SLC2A4, TBC1D9, HAVCR2, MYH4, TRIM25, CFAP69, PIEZO1, BPIFA3, SAMD9, VOPP1, ATP6V0A1, CACNA1H, GRWD1, TTYH1, BICD1, PLD1, ACBD6, HDAC5, ULK3, PBX3, KIZ, SAMD4A, TTC14, CNBD2, MTTP, ADAMTSL1, RELB, MRPL19, POLG2, AP1S3, EHD2, HEATR5B, SETX, ENDOD1, PANO1, SEC24C, SALL4, DYNC2LI1, SCCPDH, TRIO, TANGO6, FGF17, CMYA5, KMT2B, ROS1, SETD2, ZNF281, AR, CCDC90B, CDKAL1, KAT6A, FAT4, SELENOO, ZNF254, MROH5, M1AP, DENND4C, MOGAT3, CACNA1S, OR8G5, DYTN, ZNF878, FCRL3, P2RX7, OR6S1, WDR75, SLCO1B3, APOBR, DUOX1, METTL13, ALDH3A2, PABPC4L, MYO7B, ACSM4, DRC11, RSPH6A, BAIAP3, SCAMP2, MMP20, PREPL, VPS13D, ANKK1, ASH1L, FAT2, COMMD10, LAMA3, ADAMTS3, IQCF1, PCDHGA4, LURAP1L, GCGR, PIWIL3, CDKL2, MINDY2, EDA, KIAA0232, LIMK2, DNAH7, PSMD1, PEX12, CALHM1, PLEKHG1, PDSS1, NOS1, ALPK3, ZNF544, TMEM132C, TK1, ZDHHC6, FYB2, DAP3, MADCAM1, SUMF2, MAST4, SSTR1, LTBP4, BBS9, NUAK1, MUC19, MEGF10, BFSP1, GPATCH2, TTN, KRTAP1-5, PGR, MUC2, SLC13A2, GPR84, ADAMTS15, SLC22A16, PHKA2, NT5M, ADGRL2, CCDC150, KLRF2, XCR1, MBD3L1, UMODL1, OLFM2, UPB1, WEE1, MMP27, ATXN3, MB21D2, PRDM16, DHRS7C, FN1, CUL2, FSCN2, EGFLAM, DNAAF8, CD1D, CAPN3, ZNF557, KANK1, MORF4L1, OR4E1, SIGLEC1, SCIN, BCAR3, DDN, SDK1, PEX5, RPAP2, CFAP91, GCN1, FAM184B, CHST15, COL4A5, MYLK4, DOT1L, MED25, WNT10A, FANCI, YBX3, PUM2, DLG5, LRP1, ALDH16A1, MAP4K3, TJP3, MYO5B, PLEKHG4B, PGAM2, DPP10, HHIP, HOXD13, HSD17B4, PRKDC, CDHR2, FDXACB1, IGSF10, SYN2, MCTP2, OVCH1, HMCN2, ASB16, EEA1, MSL3, ABCA7, KMT2C, GMIP, OR1F1, MNX1, KRT33B, KRTAP1-3, RNF103, LANCL2, ANKRD42, POU6F1, MYO15B, PPM1K, RGS12, FAM120B, CCDC142, NEK5, S100PBP, FAM240A, MAP3K3, TRPM1, CGREF1, KYAT3, LIPA, COL6A3, ABCA1, CTBP2, GABRP, LNP1, CLIC5, FOXI2, POLR3D, SLC22A13, SLC2A11, PROZ, PEG3, NPL, PPP2R2B, ERAP1, HTT, SLC25A32, DMBT1, CDC42BPA, CNOT2, NRG2, RYR3, FADS6, COQ7, MYD88, PCDH9, PUS7L, ENC1, HTR4, ATIC, GRIP2, LMF1, FRMD1, ADPRHL1, POLR3B, CDK3, PPP2R5B, S100A1, OPLAH, RFXANK, SGCG, RNASEH2B, CX3CL1, DCDC2, KRT83, FARP1, SERINC2, ASPM, SVEP1, SEC13, PMFBP1, SLIT1, PTGS2, RAD9B, GPCPD1, MMP26, ANO8, EGR1, RSPH9, NLRP14, LHX1, ALDH5A1, CNIH1, SNAI3, MICAL2, OR5H15, ARHGDIA, MRGPRG, FOXB1, BLM, CYFIP1, SIPA1L1, BCL3, PI4K2B, TAS2R10, DHX9, NLRP9, SBF2, COL9A2, MAMDC4, STRN4, BSCL2, TXNRD3, DNAJC4, PAPSS2, RHBDF1, UBE3D, TMEM200A, P2RY2, XIRP2, TRAK2, OR2V1, VKORC1L1, TYK2, SRSF8, SLC66A2, GPR82, CUBN, PIGG, DYNC2H1, COL19A1, GOLGA2, SLC34A1, MTERF2, NDRG2, COL4A4, OTOF, DBI, SMTNL2, SEMA5B, DIS3, ASB14, NUTM1, KRT10, ARSD, MUC12, LOXL4
Column: 12903_2024_3888_MOESM2_ESM.xls-Supplementary_Table_1-Unnamed_0

Genes (37): GREM2, IRF6, KCTD1, PAX9, AXIN2, KMT2D, FGFR1, IFT43, CHD7, ANOS1, IFT122, LTBP3, EDAR, BCOR, EVC2, EDA, KDM6A, LAMB3, PITX2, GLI2, IKBKG, FOXC1, LRP6, KREMEN1, GRHL2, DSP, FGFR2, MSX1, CLCN7, EDARADD, NFKBIA, BMP4, LAMA3, GLI3, EVC, ANTXR1, DKK1
Column: 12903_2024_3888_MOESM3_ESM.pdf-0-Gene_symbol_s

Genes (17): SIX3, TBCE, WDR19, WNT10B, UBR1, POLR3B, TBX22, WNT10A, WDR35, TRAF6, TP63, SMOC2, TGIF1, TSPEAR, SHH, PTCH1, TGFB3
Column: 12903_2024_3888_MOESM3_ESM.pdf-1-POLR3A

Paper: PMC10822191
